Source: Rummagene, which extracts columns of genes from supplementary tables. Genes are given as human symbols even where the study used another organism, and not in the table's order.

Genes (17): NUP133, CDCA8, CCNF, RHOA, TP53, MYC, AP1G2, GPATCH4, CCND3, MTERF3, BLK, SMARCA4, ARID1A, ID3, DDX3X, NOP14, TCF3
Column: ppat.1005158.s016.xlsx-Sheet1-ccds_gene
Caption: the presence of mutations in genes previously reported in BL literature[18,19,28] (Fig 3A–3C and **S4 Table**)  List of selected mutations detected in RNA-Seq.(XLSX)  Click here for additional data file

Paper: PMC4607508
